Source: Rummagene, which extracts columns of genes from supplementary tables. Genes are given as human symbols even where the study used another organism, and not in the table's order.

Genes (6): ACAT1 SCAP HMGCR FABP7 DGAT1 FASN
Column: 41420_2025_Article_2390.nxml-Table_1-Targets

Paper: PMC11914282
